Paper: PMC9234386
Gene lists read by software from the paper's tables and supplementary files (Rummagene). Names were converted to human gene symbols, whatever the organism studied; row order is not kept.

Column: fnins-16-886837.nxml--Human_gene_ID
Caption: repair pathways, including some which were once thought to be limited to vertebrate animals (**Table 1**)  Orthologs of human and S. cerevisiae DNA repair genes in DictyosteliumHGNC:1058HGNC:3511HGNC:29897HGNC:9817HGNC:9824HGNC:20465HGNC:20466HGNC:12791HGNC:3436HGNC:12829HGNC:270HGNC:272HGNC:17660HGNC:9413HGNC:4055HGNC:12833HGNC:6601HGNC:7230HGNC:9154HGNC:9816HGNC:12831–HGNC:7325HGNC:7326HGNC:7327HGNC:7328HGNC:7329HGNC:7127HGNC:7128HGNC:8729HGNC:9122HGNC:9969
Genes (31): SMC5, PARP2, MSH6, PARP1, PRKDC, RAD52, NSMCE1, ERCC4, PNKP, EXO1, XRCC5, MLH3, RAD51, RAD50, WRN, LIG4, SMC6, MSH5, MSH3, MLH1, MRE11, PMS2, PCNA, XRCC6, MSH4, BLM, DCLRE1A, MSH2, XRCC4, XRCC2, RFC1
